Source: Rummagene, which extracts columns of genes from supplementary tables. Genes are given as human symbols even where the study used another organism, and not in the table's order.

Genes (10): AKT1, CREB1, FOS, IL6, IRAK1, JUN, MAPK1, MAPK3, NFKBIA, TNF
Column: molecules-25-01967.nxml--Menopausal_Women_s_Symptoms
Caption: we focused primarily on the top 10 targets with high orders for target analysis (**Table 1**)  Top 10 targets of red ginseng in metabolic diseasesMAPK1TNFMAPK3NFKBIAIL6AKT1FOSTGFB1ROCK1BCL2

Genes (10): AKT1, BCL2, FOS, IL6, MAPK1, MAPK3, NFKBIA, ROCK1, TGFB1, TNF
Column: molecules-25-01967.nxml--Blood_Circulation
Caption: we focused primarily on the top 10 targets with high orders for target analysis (**Table 1**)  Top 10 targets of red ginseng in metabolic diseasesMAPK1TNFMAPK3NFKBIAIL6AKT1FOSTGFB1ROCK1BCL2

Paper: PMC7221703
